Gene lists read by software from the paper's tables and supplementary files (Rummagene). Names were converted to human gene symbols, whatever the organism studied; row order is not kept.

Genes (89): TH, S100P, SPINK1, SFN, TM4SF4, SST, PTN, ISL1, APOD, PCP4, GREM1, KLK3, VEGFA, CDH1, RPS4Y1, AZGP1, SCGB2A2, SFRP1, NPTX2, PI15, AGR2, FABP4, MMP1, CA12, SPP1, IGFBP2, ACTG2, TSPAN8, SERPINA3, GPX3, PTGDS, KRT19, SERPINB3, GATA3, COL11A1, CLU, KLK2, ESR1, ID4, CEACAM6, SLC3A1, CHGA, CEACAM5, CHI3L1, C7, ATP1B1, IGFBP7, MGP, POSTN, APOBEC3B, FABP1, CYP17A1, GPM6B, SULT2A1, NPY1R, MMP3, KRT15, PIGR, GJA1, CLDN18, S100A8, SFTPB, KRT20, PRRX1, NKX3-1, TYRP1, EPCAM, LGALS4, PCDH7, CDH17, KRT13, RPS11, HBB, TACSTD2, DLK1, CXCL14, JCHAIN, MSMB, GFAP, PLA2G2A, PEG3, KRT14, S100A2, ASPN, LUM, ACP3, TG, GCG, MMP12
Column: 12935_2021_1748_MOESM2_ESM.xls-Sheet1-Additional_Table_2_Details_of_90-gene_list
Caption: Recently, Ye et al. established a pan-cancer transcriptome database comprising 5434 specimens representing **2**  Additional file 2: Table S2. Details of 90-gene list

Paper: PMC7846996
